Paper: PMC7646109
Gene lists read by software from the paper's tables and supplementary files (Rummagene). Names were converted to human gene symbols, whatever the organism studied; row order is not kept.

Column: ijmsv17p2917.nxml--Unnamed_0
Caption: GEPIA was used to confirm the result. The gene biomarkers of mast cells, including CPA**3**  The results of the correlation between CCL5 and gene markers of mast cells and Tregs by the “correlation” module of GEPIAMast cellsTPSB2TPSAB1MS4A2HDCTregsCD25Foxp3CTLA-4
Genes (5): CTLA4 HDC MS4A2 TPSAB1 TPSB2
